Paper: PMC6221920
Gene lists read by software from the paper's tables and supplementary files (Rummagene). Names were converted to human gene symbols, whatever the organism studied; row order is not kept.

Column: v1.xml-Table_1-Channels
Genes (17): KCNA3, KCNN4, P2RX4, P2RX5, STIM1, STIM2, TRPC1, TRPC3, TRPC4, TRPC6, TRPM2, TRPM4, TRPV1, TRPV2, TRPV4, TRPV5, TRPV6
